Paper: PMC13132223
Source: Rummagene, which extracts columns of genes from supplementary tables. Genes are given as human symbols even where the study used another organism, and not in the table's order.

Column: pone.0348135.s005.xlsx-Table_S1-BC1
Genes (447): DTX3L ADCY7 GIMAP1 PYCARD CMTM3 MCOLN2 IMPDH1 IL16 IL2RG ARPC5 DUSP2 IL7R CALU EPB41L3 BASP1 CXCL11 TBX21 SLC15A3 ATP6V1B2 HLA-DPB1 ANXA5 SAMSN1 LCP1 LILRB4 IFIH1 ISG20 MAP3K8 PIK3R5 PLEK SAMD9 PYHIN1 CELF2 LY96 RSAD2 WDFY4 TNFSF13B IKZF1 CD69 DOCK11 BTK GPR18 WIPF1 P2RY13 ITGA4 ADA PIK3CG RGS10 EFHD2 FXYD5 NLRC5 TASL DRAM1 CSF2RA SP140L CD72 GMFG TNFAIP8 SLAMF7 SLFN11 IFIT2 TAP2 MS4A6A TUBA1A GPR34 TAP1 JAML IFITM1 IL18 DDX60 KLHL6 EVI2B VAV1 KLRB1 ITK OAS2 SRGN MX1 MSR1 CD40 CXCL10 CCL5 RASAL3 HLA-DOA AIF1 TAGAP FAR1 CD68 CD96 MNDA MYOF SLC7A7 LAT2 RAP2B RASGRP1 TLR8 STK10 CORO1A CD2 ITGAL TRAT1 UBE2L6 CMTM7 EMILIN2 FPR3 TRAF5 PILRA LAT TLR4 NMI C1orf162 HLA-DRA TRIM21 PSME1 KLRC1 CD44 THEMIS C1RL GIMAP4 CASP1 SP110 CD53 MS4A4A LILRB1 CD6 CD74 NIBAN1 ARHGAP25 CXCL16 C1QA ARHGAP30 SLAMF8 ESYT1 BATF TYROBP MS4A7 HLA-DMB GCNT1 S100A11 LCP2 MARCKS ARPC1B GBP2 PTPN6 RP2 BTN3A1 LAPTM5 DCK CORO1C IFI30 GPR183 SELPLG MLKL LYN RFX5 AOAH BTLA HLA-A CD8A SOAT1 HLA-DPA1 PTPN7 TNFAIP3 STX11 ZAP70 NECAP2 HLA-B MCUB GBP4 NSMAF IFI44L IL10RB ISG15 ANXA2 STK4 IQGAP1 IGSF6 ENTPD1 CRTAM HLA-DMA MAN2B1 C3AR1 AIM2 TESPA1 TMSB10 JAK2 CYTIP CRLF3 GIMAP2 YWHAH GNB4 APOBEC3G CLEC4A SASH3 BTN3A3 SYK SAMD9L CCR5 DOCK2 PTPRE PREX1 GZMA EVI2A IRF8 PARP14 ARL4C IFI44 NLRC3 IL2RB GIMAP7 CSF2RB NNMT CNPY3 FCN1 ASAP1 GRK3 OAS1 MOB3A PLAUR ARHGAP45 GZMH EOMES SH2D1A DGKA IFI6 NOD2 ARPC2 SWAP70 ITGB2 NAP1L1 CALHM6 TRANK1 GBP1 TMSB4X COTL1 PLEKHO1 RHOG NABP1 RAC2 HLA-E RECQL RAB27A LPXN IFIT3 FNBP1 FLI1 PEA15 SAMHD1 ALOX5AP DNMT1 APOL1 TIMP1 C1QC PSME2 NELL2 ACTB MTHFD2 CD27 TMC8 ICAM1 RNASE6 ITGAM PTPRC RTP4 LYZ SCIMP IRF4 CCR7 BAZ1A SIGLEC1 CAPZA1 HAVCR2 GLIPR2 IL23A CD37 RASSF2 CD14 KLRD1 RNASET2 LPCAT1 FYB1 FOLR2 CYBB SLC38A6 CSF1R RNF213 S100A4 BCL11B DOCK8 LY86 CMPK2 EPSTI1 HVCN1 GZMK VSIG4 STAT1 IFI35 FGL2 LST1 AKNA HLA-DOB IDO1 EMB P2RY10 MSN CD300A CAP1 CARD16 CD48 GPR171 DEF6 SEL1L3 ELF4 SAMD3 YEATS2 IRF1 PPT1 CLEC2D CSTA BIRC3 HLA-DQA1 RIPOR2 CD247 TMEM123 PSMB9 TLR7 NFKBIE GNLY RUNX3 CD86 CLEC2B MPEG1 ARHGAP15 HLA-DRB1 MYO1F PSMB8 ST8SIA4 FCGR3A TNFRSF1B CLEC10A TIPE2 TLR2 PLAAT4 LAX1 ACAP1 SLA SEPTIN1 SYTL1 BTN3A2 PARP8 RIGI SH3BGRL PTAFR CD3D NAGK PLEKHO2 CD38 LCK ARHGDIB TIMP2 LAIR1 IFNGR1 RHOH GZMB PARP9 STK17B TRIM22 IL10RA EMP3 ARHGAP9 HCST CXCL9 PLAC8 CD52 VIM GLIPR1 SDCBP NCF2 ARAP2 CASP4 RAB31 OSBPL3 CLIC1 SIRPG TLR1 RNF149 TBC1D10C FCRL3 TIGIT CST7 HCLS1 HAPLN3 CTSC HK1 TMEM87B PRKCB CYRIB GPR65 FCGR1A BCL2A1 SLAMF1 ACTR2 TRAF3IP3 IFI16 DOK2 IRF9 LTB GPSM3 CYBA ALOX5 ANXA1 HLA-F TCIRG1 NCF4 ADGRE5 MYO5A BIN2 DOCK10 NKG7 FASLG GBP5 CCDC112 C1QB DCLRE1C CD163 HCK APOL3 TFEC CXCR6 FCER1G PRF1 CCR2 PTPN22 RAB8B CD84 DAPP1 RGS19 CLEC7A SH3BGRL3 RGS18 FERMT3 WARS1 RHOA PARP12 LILRB2 ACTR3 CTSS SELL
